Paper: PMC5648618
Gene lists read by software from the paper's tables and supplementary files (Rummagene). Names were converted to human gene symbols, whatever the organism studied; row order is not kept.

Column: nihms863506.nxml--Correlated_Gene
Caption: both ALDH1A1 and ALDH1A3 showing a Pearson correlation coefficient of 0.62 and 0.91, respectively (**Table 1**)  Correlation of EMP2 and ALDH isoforms in endometrial cancerUsing The Cancer Genome Atlas (TCGA, http://cancergenome.nih.gov), EMP2 expression was queried in 248 sequenced endometrial carcinoma patients. Genes with the highest correlation to EMP2 were identified and all ALDH isoforms identified by the screen are listed belowALDH1B1ALDH6A1ALDH7A1ALDH3B1ALDH1A1ALDH18A1ALDH2ALDH1A3ALDH3A1
Genes (9): ALDH3B1, ALDH1A1, ALDH1B1, ALDH7A1, ALDH6A1, ALDH3A1, ALDH18A1, ALDH2, ALDH1A3

Column: NIHMS863506-supplement-3.docx-0-Top_20_mRNAs_Positive_Correlation
Genes (10): SCIN, EFNB2, LOXL2, RAP1A, SCD5, CNTN6, CST6, RARRES2, CAVIN1, L1CAM

Column: NIHMS863506-supplement-3.docx-0-Top_20_mRNAs_Positive_Correlation_1
Genes (10): GUCA1C, ALDH1A1, THBS1, F2R, PNMA2, MATN3, EMP2, TOX, TCHH, DOCK2

Column: NIHMS863506-supplement-3.docx-0-Top_20_mRNA_Negative_Correlation
Genes (10): SCEL, GAS1, TRPS1, SATB1, KCNV1, FGB, SGCE, CD163L1, CA12, TNC

Column: NIHMS863506-supplement-3.docx-0-Top_20_mRNA_Negative_Correlation_1
Genes (10): MYRIP, PKIB, CA12, LCN2, DUSP4, LCP1, WNT5A, SLAIN1, DSEL, KCNN2
